Source: Rummagene, which extracts columns of genes from supplementary tables. Genes are given as human symbols even where the study used another organism, and not in the table's order.

Genes (665): A2M ACKR1 ACKR3 ACKR4 ACO1 ACTA1 ACVR2A ACVRL1 ADA2 ADAR ADCYAP1R1 ADIPOQ ADIPOR1 ADIPOR2 ADM2 ADRB2 ADRM1 AEN AGER AGTR1 AHNAK AIMP1 AKT2 AKT3 AMBN AMHR2 ANGPT1 ANGPTL1 ANGPTL4 AP3B1 APLNR APOBEC3F APOBEC3G APOD AQP9 AR AREG ARG2 ARRB1 ARTN AVP AVPR1B AZGP1 BACH2 BECN1 BID BIRC5 BLNK BMP1 BMP2 BMP4 BMPR1A BMPR1B BMPR2 BPHL BPIFA1 BPIFB2 BPIFC BRAF BRD8 BST2 BTC C3 CALCA CAMP CANX CARD11 CAT CBLB CBLC CCL17 CCL18 CCL19 CCL2 CCL20 CCL22 CCL27 CCL4 CCL5 CCL7 CCL8 CCN2 CCR1 CCR5 CCR7 CCRL2 CD1A CD1B CD22 CD247 CD28 CD320 CD3D CD3E CD3G CD48 CD79A CD81 CD86 CD8A CDH1 CDK4 CDNF CHP1 CHP2 CHUK CKLF CLDN4 CMTM3 CMTM4 CMTM6 CMTM7 CMTM8 CNTFR COLEC12 CRABP2 CREB1 CRIM1 CRLF2 CRLF3 CSF1 CSF2 CSF2RA CSF2RB CSF3R CSH1 CSK CSRP1 CTLA4 CTSB CTSG CTSL CTSS CXCL1 CXCL10 CXCL11 CXCL12 CXCL13 CXCL14 CXCL16 CXCL17 CXCL2 CXCL3 CXCL6 CXCL8 CXCL9 CXCR1 CXCR2 CXCR3 CXCR4 CXCR5 CXCR6 CYBB CYLD CYSLTR1 DAXX DCD DDX17 DEFB119 DEFB124 DES DHX58 DKK1 DMBT1 DUOX1 EBI3 ECD ECPAS EDN1 EDNRA EGF EGFR EIF2AK2 ENDOU EPO EREG ESRRA ESRRB ESRRG F2R FABP4 FABP5 FABP7 FAM3B FAM3C FAM3D FASLG FCER1G FCGR2B FCGR3B FCGRT FGF1 FGF13 FGF2 FGF21 FGF6 FGF9 FGFR1 FGFR4 FGFRL1 FGR FLT1 FLT4 FOS FPR1 FPR2 FURIN FYN GAL GALR2 GALR3 GBP2 GDF7 GDF9 GFAP GHR GLP1R GLP2R GMFB GNAI1 GNLY GNRH1 GNRH2 GPER1 GPHB5 GPI GRAP2 GRB2 GREM1 GREM2 GRK2 GRN GSK3B GUCA2A GZMB HBEGF HCK HDAC1 HDGF HDGFL3 HFE HLA-B HLA-C HLA-DMB HLA-DOA HLA-DOB HLA-DRA HLA-E HLA-F HLA-G HMGB1 HMOX1 HNF4A HRAS HSPA2 HSPA4 HTR3A ICAM1 ICOS IDO1 IFIH1 IFITM1 IFNAR2 IFNG IFNGR1 IFNGR2 IGF1 IGF1R IGF2R IKBKE IKBKG IL10RA IL11RA IL12B IL12RB1 IL12RB2 IL13RA1 IL15 IL15RA IL16 IL17A IL17C IL17D IL17F IL17RB IL17RD IL18 IL18RAP IL19 IL1B IL1R1 IL1RAP IL1RN IL20 IL20RA IL20RB IL21R IL22 IL22RA1 IL23A IL24 IL26 IL2RA IL2RG IL32 IL36A IL36B IL36G IL36R IL36RN IL37 IL4R IL6 IL7 IL7R ILK INHBB INHBC INSL3 INSR IREB2 IRF1 IRF7 IRF9 ISG15 ISG20 ISG20L2 ITGAL ITGAV ITGB2 ITK JAG1 JAG2 JAK1 JAK2 KDR KIR2DS1 KL KLRD1 KRAS LALBA LANCL1 LAT LCK LCN15 LCN2 LCNL1 LCP2 LEP LGMN LGR5 LGR6 LHCGR LIF LIFR LILRB3 LMBR1 LRP1 LTB LTB4R LTB4R2 LTBP2 LTBP4 LTBR LTF LYN LYZ MALT1 MANF MAP2K1 MAP2K2 MAPK1 MAPK14 MAPT MASP2 MCHR1 MET MICB MIF MMP12 MMP9 MR1 MSTN MUC4 MX1 MX2 MYDGF NAMPT NCK1 NCOR2 NCR2 NCR3 NEO1 NFAT5 NFATC1 NFATC2 NFATC3 NFATC4 NFKB1 NFKBIB NFKBIE NFKBIZ NFYB NFYC NLRX1 NOD2 NOS2 NPFF NPPB NPR1 NR1D2 NR1H2 NR1H3 NR2C1 NR2C2 NR2F1 NR2F2 NR2F6 NR3C1 NR3C2 NR4A3 NR5A2 NRG3 NRP2 NTF3 OAS1 OASL OGFR OGN OPRD1 OSM OSMR PAEP PAK3 PAK6 PCSK1 PDCD1 PDGFA PDGFB PDGFC PDGFD PDGFRA PDGFRB PDGFRL PDIA3 PDYN PGC PGLYRP1 PGLYRP2 PGLYRP3 PGLYRP4 PGR PGRMC2 PI15 PI3 PIK3CA PIK3CB PIK3CD PIK3R1 PIK3R2 PIK3R5 PLAAT4 PLAU PLAUR PLSCR1 PLXNA2 PLXNA4 PLXND1 PMCH PML PMP2 PPARA PPARD PPARG PPIA PPP4C PRDX1 PRDX2 PRF1 PRKCB PRKCQ PRLR PROCR PSMB8 PSMC1 PSMC2 PSMC3 PSMC4 PSMC5 PSMC6 PSMD1 PSMD10 PSMD13 PSMD14 PSMD2 PSMD3 PSMD4 PSMD6 PSMD7 PSMD8 PSME1 PSME3 PSPN PTAFR PTGER2 PTGER3 PTGFR PTH1R PTK2 PTN PTPRC PTX3 R3HDML RABEP2 RAC1 RAC2 RAET1E RAF1 RARA RARG RASGRP1 RASGRP3 RBP1 RBP4 RBP7 RELA RELB RFX5 RFXANK RIGI RNASE7 ROBO2 ROBO3 RORA RORC RSAD2 RXRA S100A1 S100A10 S100A11 S100A12 S100A14 S100A16 S100A2 S100A6 S100A7 S100A7A S100A8 S100A9 S100P S1PR1 SCGB3A1 SDC2 SDC4 SECTM1 SEMA3E SEMA3G SEMA4A SEMA4B SEMA4D SEMA6A SEMA6B SEMA7A SERPINA3 SFTPD SH2D1A SH3BP2 SHC1 SHC2 SHC3 SHC4 SKIC2 SLC11A1 SLC22A17 SLC40A1 SLIT2 SLPI SLURP1 SOCS1 SOCS3 SOD1 SORT1 SOS2 SP1 SPAG11A SRC STAT1 STAT3 STING1 SYK TAC1 TAFA2 TAFA5 TANK TAP1 TAP2 TAPBP TAPBPL TBK1 TCF7L2 TFRC TG TGFA TGFB1 TGFB2 TGFBR2 TGFBR3 THRA THRB TK2 TLR2 TLR4 TLR7 TLR8 TMSB10 TMSB4X TNF TNFRSF10A TNFRSF10B TNFRSF10C TNFRSF11A TNFRSF11B TNFRSF12A TNFRSF13B TNFRSF18 TNFRSF19 TNFRSF1A TNFRSF1B TNFRSF21 TNFRSF25 TNFRSF4 TNFRSF9 TNFSF10 TNFSF13B TNFSF14 TNFSF15 TNFSF9 TOR2A TPM2 TRAF3 TRIM22 TRIM27 TRIM5 TRPC4AP TSLP TUBB3 TYMP TYROBP UBXN1 UCN2 UCN3 ULBP2 UNC93B1 VAV1 VAV2 VAV3 VEGFB VEGFC VGF VIM WNT5A XCL1 ZAP70 ZC3HAV1 ZC3HAV1L
Column: peerj-09-11018-s004.xlsx-immune_related_lncRNA-immunegene
Caption: Detailed results of immune-related lncRNA and target genes coexpression analysis  Click here for additional data file

Genes (969): A2ML1 AADAC AADACL2 ABCA12 ABCA6 ABHD17C ABHD5 ACAD8 ACADM ACAT2 ACKR1 ACKR4 ACOX2 ACP5 ACSBG1 ACSL1 ACSL3 ACSM3 ACTA1 ACTC1 ADA ADAMDEC1 ADAP2 ADGRD1 ADGRL3 ADH1B ADIPOQ ADIRF ADRA2A ADRB2 ADTRP AFAP1L2 AGPAT1 AGR2 AGR3 AGT AGTR1 AHNAK2 AHRR AIM2 AKR1B10 ALDH3A1 ALDH3A2 ALDH3B2 ALDOC ALOX12B ALOX15B AMMECR1 AMPD3 AMPH ANG ANGPTL1 ANGPTL4 ANGPTL7 ANKRD33B ANKRD36B ANLN ANXA3 ANXA9 AOC3 APELA APOBEC3B APOC1 APOD APOE APOL1 APOL6 AQP5 AQP9 AR ARMCX2 ARSF ASPN ATL1 ATP11B ATP12A ATP6V0A4 ATP6V1C2 AURKA AWAT1 BBS2 BCAR3 BCHE BCL2A1 BEX5 BLMH BLNK BMAL2 BPY2 BTBD16 BTC BUB1B C12orf56 C12orf75 C14orf132 C16orf54 C1QB C1QC C1QTNF2 C1QTNF7 C5orf46 C8orf88 CA6 CAB39L CAMSAP3 CAPN3 CARD18 CARD6 CASP14 CASP7 CASQ2 CCDC146 CCDC80 CCL18 CCL19 CCL2 CCL20 CCL22 CCL27 CCL5 CCL8 CCNA2 CCNB1 CCND1 CCNE2 CCR7 CD1A CD1B CD1C CD2 CD207 CD24 CD248 CD27 CD274 CD34 CD3D CD52 CD8A CDC20 CDC42EP5 CDC7 CDH3 CDHR1 CDK1 CDKN3 CDSN CEACAM6 CENPK CENPU CENPW CEP55 CERS3 CFB CFH CFL2 CH25H CHAC1 CHAC2 CHI3L1 CHI3L2 CHMP4C CHP2 CHRDL1 CHRNA9 CIART CIDEA CIDEC CILP CILP2 CKS2 CLCA4 CLDN1 CLDN10 CLDN17 CLDN23 CLDN8 CLEC7A CLK1 CLMP CMA1 CMPK2 CNFN CNN1 CNTN1 CNTN3 COBL COCH COL11A1 COL1A1 COL21A1 COL5A1 COL5A2 COL6A5 COMP CORIN CORO2B COXFA4L2 COXFA4L3 CP CPA3 CPA4 CPXM1 CRABP2 CRAT CRCT1 CRIP1 CRISPLD1 CRY2 CRYAB CSF2RB CST7 CTHRC1 CTNNBIP1 CTPS1 CTSG CTSV CWH43 CXCL1 CXCL10 CXCL11 CXCL13 CXCL8 CXCL9 CXCR2 CXCR4 CYB5R2 CYP1B1 CYP2C18 CYP2E1 CYP2J2 CYP39A1 CYP4B1 CYP4F2 CYP4F22 CYP4F8 CYS1 CYSRT1 DAB2 DACH1 DBN1 DCD DCLK1 DCT DDX17 DDX60 DEPDC1B DEPDC7 DES DGAT2 DHRS9 DIRAS3 DKK1 DLGAP5 DNAH8 DNASE1L2 DNER DPT DSC2 DSG2 DSG3 DYNC1I2 E2F8 EBF1 EFHD1 EFNB2 EGLN3 EGR2 EHF EIF4EBP1 ELAPOR1 ELL3 ELN ELOVL3 ELOVL7 EMX2 EN1 ENDOU ENO2 ENPP5 ENTREP1 EPCAM EPDR1 EPHA2 EPHX3 EPN3 EPSTI1 ERO1A ESRRG ETHE1 EZH2 F10 F3 FA2H FABP4 FABP5 FABP7 FADS2 FAM110C FAM117A FAM3B FAP FAR2 FBLN1 FBLN2 FBLN5 FBN1 FBP1 FBXO45 FBXO6 FCGBP FCGR3B FCHSD1 FERMT1 FGF13 FGFBP1 FGFBP2 FHL1 FHL5 FIBIN FKBP5 FKBP7 FLG FLG2 FMO1 FNBP1L FNDC1 FOLR1 FOS FOSL1 FOXC1 FOXM1 FOXQ1 FPR3 FSTL1 FUT2 FXYD1 FXYD6 G0S2 GABRP GAL GALNT15 GALNT16 GALNT6 GALNT7 GAN GATA3 GBP1 GBP6 GCH1 GDA GDF10 GDPD3 GGH GHR GIMAP7 GINS1 GINS3 GJB2 GJB6 GK GK3 GLDC GM2A GNA15 GNG12 GPAM GPC6 GPR143 GPR15LG GPR160 GPR34 GPRASP1 GPRC5D GPT2 GPX3 GRAMD1C GRB14 GREM1 GRHL3 GSDMC GSTA3 GSTM3 GSTM5 GXYLT2 GYG2 GZMA GZMB GZMK HACL1 HAL HAO2 HAS2 HAS3 HCAR3 HERC6 HHATL HILPDA HLA-DQB2 HLF HMCN1 HMGCS1 HMMR HMOX1 HOXA10 HOXB2 HOXC10 HOXC6 HOXC9 HPGDS HPSE HRCT1 HS3ST6 HSD11B1 HSD11B2 HSD17B2 HSD3B1 HSPA2 HYAL4 ID1 ID4 IDO1 IFI27 IFI44 IFI44L IFI6 IFIT1 IFIT3 IGDCC4 IGFBP3 IGFBP4 IGFBP6 IGFL1 IGFL2 IGSF10 IL13RA1 IL17D IL18 IL19 IL1B IL20 IL32 IL33 IL36A IL36G IL36RN IL37 IL4I1 IL4R IL7 IL7R INA INHBB INSIG1 IRAG1 IRF1 IRF7 IRF8 IRF9 IRX1 ISG15 ISG20 ISLR ITK ITM2A IVL KCNJ2 KCNK2 KCNK5 KDELR3 KIF11 KIF18B KIF20A KIF21A KIF2C KIF4A KLHDC7B KLK10 KLK13 KLK6 KLK8 KLRB1 KNSTRN KPNA2 KRT15 KRT16 KRT18 KRT2 KRT27 KRT31 KRT6A KRT6B KRT71 KRT77 KRT78 KRT79 KRT81 KRT83 KRTAP5-8 KYNU LAMP3 LCE1B LCE2B LCE3D LCK LCN2 LENG8 LEP LGALS2 LGALS3BP LGR5 LHX2 LIFR LIPG LMOD1 LOX LPL LRG1 LRIG3 LRP4 LRRN4CL LSP1 LTB4R LTF LUM LVRN LY6D LY75 LY96 LYN LYPD5 LYPD6B LYVE1 LYZ MAB21L3 MAD2L1 MAMDC2 MAP1B MATN4 MELK MEST MFAP4 MFAP5 MFHAS1 MGST1 MICALL1 MICB MICU3 MLANA MLKL MMP1 MMP12 MMP27 MMP7 MMP9 MMRN1 MNDA MOGAT1 MOXD1 MPZL2 MREG MS4A4A MSMB MSMO1 MTCL1 MUC1 MUC7 MUCL1 MX1 MX2 MXD1 MYADM MYH11 MYH3 MYO5C MYOC MYOCD NABP1 NAMPT NAP1L2 NAP1L3 NCAPG NDC80 NDRG4 NETO2 NEXN NFAT5 NFE2L3 NFKBIZ NIPAL4 NMI NOD2 NOSTRIN NPIPB15 NPTX2 NPY1R NR3C2 NR4A2 NRN1 NRTN NT5C3A NTN4 NUAK1 NUF2 NUSAP1 NYNRIN OAS1 OAS2 OAS3 OASL OGN OIP5 OLAH OLFML1 OLFML3 OMA1 OMD OSR1 OSR2 OTUB2 OXGR1 P2RY14 P4HA2 PAIP2B PALM PAMR1 PARP9 PBK PCDHB14 PCDHB16 PCK1 PCOLCE PCOLCE2 PCP4 PCP4L1 PCSK1N PCTP PDE6A PDGFC PDGFD PDGFRL PDK4 PDZK1 PDZK1IP1 PDZRN4 PECR PEG3 PGBD5 PGLYRP4 PGM2 PHOSPHO2 PHYHD1 PHYHIP PI15 PI3 PIK3C2G PIK3R1 PIP PKIB PLA2G2F PLA2G3 PLA2G7 PLAC8 PLAT PLBD1 PLCB4 PLEKHH1 PLIN1 PLIN4 PLLP PLN PLP1 PLPP3 PLPPR4 PM20D1 PMEL PNLDC1 PNLIPRP3 PNP PNPLA3 POLE2 PON3 POSTN PPARG PPIF PPIL1 PPP1R14A PPP1R1A PPP1R1B PRC1 PRELP PRG4 PRKAR2B PRKCQ PRMT6 PROM1 PRR15L PRRG4 PRSS2 PRSS27 PRSS3 PRSS53 PRSS8 PSAPL1 PSORS1C2 PTGFR PTN PTPN21 PTTG1 PTX3 PYCARD PYDC1 RAB38 RAET1E RAI14 RAI2 RAPGEF4 RARRES1 RASGRP1 RBM4 RBP4 RCAN2 RDH12 REEP6 RERGL RGMB RGS20 RGS22 RHCG RHPN2 RIGI RNASE4 RNASE7 RNF128 ROPN1B RPTN RRM2 RSAD2 RSPO3 RTP4 S100A12 S100A2 S100A7 S100A7A S100A8 S100A9 S100P SACK1A SACK1D SAMD9 SCARA5 SCEL SCGB1D2 SCGB2A1 SCGB2A2 SCGB2B2 SCGB3A1 SCO2 SDC2 SDC4 SDR9C7 SEC14L4 SELE SELL SEMA3G SERHL2 SERPINA12 SERPINA3 SERPINA5 SERPINB1 SERPINB12 SERPINB13 SERPINB3 SERPINB4 SERPINB7 SERPINH1 SERTM1 SESTD1 SF3A2 SFRP2 SFRP4 SGCE SGCG SGK1 SHCBP1 SHISA2 SHROOM2 SLC12A2 SLC14A1 SLC16A10 SLC16A6 SLC18A2 SLC1A6 SLC22A15 SLC26A2 SLC26A9 SLC27A2 SLC27A4 SLC28A3 SLC2A10 SLC46A2 SLC46A3 SLC47A1 SLC5A1 SLC6A14 SLC7A11 SLC7A5 SLIT2 SLITRK4 SLITRK6 SLPI SLURP1 SMCO4 SMPD3 SNX10 SOAT1 SOD2 SORD SOST SOSTDC1 SOX7 SOX8 SOX9 SP8 SPAG1 SPATA20 SPATC1L SPIN4 SPOCK1 SPRR1A SPRR1B SPRR2B SPRR2G SPRR3 SPRR4 SPRY2 SPTLC2 SPTSSA SRD5A1 SRGAP2 SRGAP2C SRXN1 SSPN ST6GALNAC1 STAT1 STEAP1 STEAP4 STK39 STXBP6 SULT1E1 SULT2B1 SVIP SYBU SYNC SYNM SYNPO2 SYT8 TAC1 TAGLN TBCK TCEAL2 TCEAL7 TCF7L1 TCN1 TF TGFB1I1 TGFBR3 TGM1 TGM3 THRSP THY1 TIGAR TIMP3 TIMP4 TK1 TLCD1 TMC5 TMEM100 TMEM178A TMEM200A TMEM213 TMEM255A TMEM40 TMEM45B TMEM47 TMEM54 TMEM71 TMEM79 TMEM86A TMEM97 TMPRSS11D TMPRSS11E TMPRSS4 TMT1B TNFAIP6 TNFRSF19 TNFRSF21 TNIP3 TNMD TNNI2 TNNT1 TOP1 TOP2A TOP6BL TPPP3 TPRG1 TPSAB1 TPSB2 TPX2 TRAM1L1 TRIM16 TRIM22 TSPAN7 TSPAN8 TSPYL5 TTC32 TTK TUFT1 TYMP TYMS TYR TYRP1 UBE2C UBE2F UBE2L6 UBE2QL1 UBE2S UBE2T UHRF1 ULBP2 UNC93A UPP1 USP18 VGLL3 VIT VMP1 VNN1 VSIG10L VSNL1 VTCN1 WEE1 WFDC12 WFDC3 WIF1 WNT2B WNT5A XAF1 XDH XG XKR4 XKRX YOD1 YWHAE ZBED2 ZBED8 ZBTB16 ZFPM2 ZG16B ZNF273 ZNF415 ZNF423 ZNF43 ZNF514 ZNF559 ZNF652 ZNF658 ZNF880 ZSCAN31 ZWINT
Column: peerj-09-11018-s004.xlsx-target_genes-allgene
Caption: Detailed results of immune-related lncRNA and target genes coexpression analysis  Click here for additional data file

Paper: PMC7950217
